Paper: PMC10704683
Gene lists read by software from the paper's tables and supplementary files (Rummagene). Names were converted to human gene symbols, whatever the organism studied; row order is not kept.

Column: 12885_2023_Article_11636.nxml--Gene_markers
Caption: cell markers in MPM. Strong correlations were discovered between LAG3 and ICOS (r = 0.**6**)  mRNA correlation between LAG3 and gene markers of TIICs in MPM from TCGA with a multivariate linear regression modelCD274PDCD1CTLA4CD80CD38CD8ACD8BICOS
Genes (8): PDCD1 CD80 ICOS CD274 CD38 CTLA4 CD8B CD8A
